Paper: PMC10770511
Source: Rummagene, which extracts columns of genes from supplementary tables. Genes are given as human symbols even where the study used another organism, and not in the table's order.

Column: mmc1.xlsx-12gene-OAchemical-Gene_Symbol
Caption: Multimedia component 1
Genes (12): CXCL1, GABARAPL1, PDGFC, NDUFB5, CEBPB, NFKBIA, NR4A1, UQCR10, JUND, DDX5, GABARAPL2, NFKB2
